Gene lists read by software from the paper's tables and supplementary files (Rummagene). Names were converted to human gene symbols, whatever the organism studied; row order is not kept.

Genes (1376): SERF1A, RNF186, EVC, QPCT, NUP35, AGO4, CHI3L1, HYKK, ACACA, TSHB, BTBD6, AMHR2, MYH7, STEAP3, EDARADD, ESRRG, PCMTD2, B4GAT1, TET1, RCAN2, TRUB1, LGI3, TRPT1, ESYT3, PTPRF, SLC5A12, THBS3, STRBP, CYP26B1, TFAP4, CCDC88C, PRDM8, ALDH4A1, PPP1R3C, P3H3, SLC30A9, SLC60A1, NFIB, PLOD2, CBX7, AQP1, C12orf57, QDPR, ACRBP, PLEKHD1, EMID1, CRYZ, IPO8, PPDPF, GPR137C, CLMN, VKORC1, SLC26A11, CNFN, DYRK1B, USP46, DNAH8, CLDN8, FAM181B, PODXL2, KIAA0586, SLITRK6, PLXNB1, COX6B2, FN3K, PCDHAC2, FAM234A, PYGO1, METTL24, CREBL2, ANAPC11, SCAMP1, ARHGEF17, SESN1, TMEM42, GFRA4, TMEM245, NME3, HACD3, SERPINF1, PLLP, TMEFF2, GLS2, NME9, FAM20A, CHRDL1, TMEM116, GPSM1, ANK3, SPATA6L, CR2, PPP1R14C, SYN3, NOP10, HNMT, SESN3, CYREN, DYNLRB2, CTF1, CDH4, LRAT, SEC62, PDZD2, PRSS8, ADGRG6, CDC14B, SALL2, GNPAT, ANKRD44, RETSAT, ADRB1, SEPTIN3, PPM1L, MYCN, SMYD3, TYRO3, NHERF2, PIGQ, TACC2, CIB2, IDH2, TWSG1, EPAS1, ZKSCAN4, VGLL4, TXNDC16, KCNN2, ADAM33, ALX4, ABCB9, SYT17, SH3PXD2A, DPYSL2, ELAC1, RNF170, ZFTRAF1, AIF1L, CRLF1, MOB3B, MSH2, TESC, IGSF10, DMD, FGGY, SEC14L3, RNF144A, GPRASP2, PTPRU, PLK5, EEF2K, MAOA, SCUBE2, MTURN, N4BP3, RASGEF1A, RPRML, TEKTIP1, C1QTNF2, IGF1R, OGN, TMEM106C, THBD, CDR2L, RPS6KL1, CNNM3, CTTNBP2, ZNRF3, PTPN6, SACK1B, CDC25B, VAPB, EGLN1, NUMA1, GPRASP1, HECA, ITGB5, GULP1, MIGA1, ADH1C, LYPD6, CFAP161, CALCRL, MEOX2, PIGZ, PCNT, HEBP2, MOSPD3, TSC2, DCHS1, WSCD1, DUSP26, MPV17L, SAPCD1, COLGALT2, PPP2R2C, CD36, LYRM9, NKX2-1, TLN2, GNG7, MAP1LC3B, ARHGEF9, MAN2A2, GPR34, ADGRF3, CD2, ELAPOR1, FAM91A1, TMEM35A, YPEL4, ACAP1, CTSF, LIMCH1, DPP4, PRR5L, LRRC4B, GREB1, RGS11, KDR, DIPK1B, PGM5, AKTIP, FXYD2, BMP6, NRN1, SAMM50, CDH16, MAPK3, CD300LG, DCXR, TBC1D30, CHST2, NEU2, TMEM50B, LPIN1, ARSK, GFRA2, GREM2, PXMP2, EPOR, ADAMTS7, ADAMTSL5, C12orf56, OGT, PFKM, LRRC23, B3GNT4, RASSF3, ERC2, C1orf35, CEP97, CPD, COPZ2, LTC4S, NARF, BNIPL, LRP2, ESR2, PGRMC1, FMO5, ALDH3A1, PTPRB, CHD3, NEURL2, SYTL2, RASL12, ABCA1, GOLIM4, HIP1, DZIP1, GTF2I, CCDC126, LRRC8B, TRIM7, COX7A2L, CARD10, SCGB3A2, GJA4, RAPSN, NTN4, ZFAND1, MYO5C, DRC12, DEPTOR, PADI3, SPNS2, FAM78A, SAMD12, CCDC28A, ACOXL, ADAM23, C1orf21, CERS4, SMPDL3A, SYNM, INPP5A, CBFA2T3, RGS3, TPPP, NENF, SC5D, PHB1, ADAM19, IKBIP, FECH, TSPAN12, PPA2, RCN3, SIRT5, GRP, ABLIM3, CRACR2B, NR1D2, SOX17, ECHDC2, CLEC11A, CNTN1, HDAC8, MEGF8, MBLAC2, FZD2, ROS1, RECK, AGO1, RMDN2, TCP11L2, TMEM109, MAP2K6, ESPN, KIFC2, TRAPPC9, TMEM132A, CHP2, HKDC1, ECM2, AP1M2, TSPAN2, REEP5, HSPG2, MSRB2, PMP22, SETD7, ELAVL2, LIFR, MTSS2, COBLL1, ZNF318, LRRIQ3, PCSK6, ARAF, NOTUM, DNASE2, SYNE2, ZCWPW1, NDUFB11, CAV2, ETV5, CALML3, SPTSSA, SLC29A1, HEXIM2, RNASEH2C, NAXE, NPW, LTBP4, TTC38, LRRN3, FGFR4, SLC15A1, NICN1, NEO1, ZBTB44, SMAD5, ST8SIA4, PCYT2, PIGP, CCR6, PDZK1IP1, TMEM25, CST8, TCEA3, RIPPLY3, SORL1, PLCH2, ZNF354C, SLC25A27, TSPAN15, CPED1, OST4, RBPJL, ZNF362, PAM, RNF43, CRYL1, PLCE1, MARVELD1, ZDHHC3, APLNR, CYP39A1, USP13, PRXL2B, LONRF1, CLEC4G, ALDH6A1, IFT80, LYPLAL1, VWA1, EZH1, PPID, ACAA2, SACS, CUX2, ABI3BP, CCKAR, TAOK2, ME1, SRMS, REEP6, VIPR2, SLC46A1, ABTB1, DHRS7, LPCAT1, MGLL, INMT, DUSP3, FZD7, C5, TTYH3, KLHDC8B, ABCA5, YPEL1, CBS, SORD, TMEM100, MYL9, YPEL3, GUK1, PNCK, ABCC3, BNIP3L, SCGB1C1, CHST7, CTHRC1, LTBP2, ATP13A4, TMTC2, UTRN, ZMAT1, MMP11, TSPAN18, RAB5B, KIT, CTDSPL, EPHB6, C9orf152, KLHL9, PLTP, ZDHHC2, SCRN3, GUCY1A1, RTKN2, DNAH6, FGFR2, STMN2, PCOLCE2, SCARF2, IDUA, KLHL17, ALDOC, MIA, RBP1, PAQR6, GAL3ST4, BMX, UPK2, FBLN5, CFAP74, GPC6, BACE2, RASGRP3, RABGAP1L, SNX21, MEST, NRCAM, RSPH14, SLC5A1, TCEAL1, SP5, C17orf58, C4orf33, PROCA1, JMJD8, MMRN2, SAT2, ENPEP, S100G, CYB5A, MEX3B, MTSS1, SH3GL2, HNRNPC, RNF207, JUP, PPM1B, STOX2, MYLK, SEMA4F, TBX6, SMAD9, NDP, EDNRB, SPECC1L, KCNA6, LENG8, RNASE2, H2AZ2, GALM, SLC24A4, FHL1, THNSL2, PLA2G1B, MS4A1, NDRG2, CCL27, GDF10, MPND, MUC20, CAB39L, TRMT2B, DRC10, DAPL1, HPN, SYP, GLI1, PDCD4, KBTBD11, MANBA, RSAD1, WSCD2, HNRNPUL1, LDHB, NADK2, CBX6, SMO, CA11, SOX4, APH1B, SSR1, PTGR1, SSPN, EDIL3, FAM222A, SLC17A5, FBP1, NAXD, SGCE, CMC2, FKBP7, LRP6, NNT, SNPH, COL14A1, TSPAN13, CTNND2, KMT5C, OXCT1, ARHGAP21, RPRM, APLN, SNED1, ZDHHC1, DZANK1, ABHD4, VEGFB, PEX6, MICAL2, IQCH, SLC4A3, ST8SIA2, ACP6, ZNF532, FAM13A, PLEKHA6, BTBD3, SLC48A1, PLEKHB2, DACT3, NME4, NWD2, ZNF148, MORN3, NFIA, WFDC1, GSTT1, MBOAT2, ITPR1, AK3, PIPOX, SCRN2, MBTPS1, AIFM3, GPC3, RAP2A, HOXA2, FCER2, MYCL, RTN4RL1, FBXL7, MAPK8IP3, GNG13, MAGI2, PPP1R16B, KCNK7, MORN2, CALCOCO1, SLC35F3, HLA-DMB, CXCL12, NKAIN4, KIF26A, EIF4EBP2, GNG11, ALDH2, HLA-DOA, PLEKHB1, LRRC20, CNGB1, TEX11, PPP2R2B, FBXL16, CCDC146, PAIP2, P3H4, BEX1, NPNT, TEF, KAZALD1, PAMR1, SIPA1L1, IMPDH1, TM7SF2, UGGT2, CHPT1, DNAJC28, NDNF, TMEM35B, CLEC3B, RPL31, P4HTM, CYP27A1, BMP3, CLDN10, SNAI2, NOL3, MPPED2, PRKAA2, TPRG1L, PTPRS, IRS1, GGCX, SPPL3, LEPR, ANKRD24, LXN, CPB1, ADGRE5, SUSD4, CD19, CFAP65, EXTL1, NOXA1, BCKDHA, CCDC92, DIPK2A, HLF, ACOT13, KCNK3, ARHGEF28, MEF2C, USP48, ENTPD5, LY6G6D, AKR7A2, ARHGEF38, MID1IP1, DHTKD1, FABP1, LRRC74B, RIDA, VIPR1, KLK8, KLHL13, IQCC, ETV1, RNF130, FOXP1, LRRC75B, WDR45, DPT, SLC25A23, NUPR2, TBC1D9B, PTP4A3, HADH, SLC22A23, PHPT1, SRCIN1, MKS1, ARL15, TMPRSS5, PROSER3, VLDLR, GPT, SERTAD4, CPNE5, CRIP1, IQSEC1, MMGT1, PKD2, TIMP2, GAS1, STAG2, SCN7A, STC1, CXADR, SH3D19, FAM161A, TCF21, TMEFF1, KLHL24, CYP1A1, RNASE4, MLXIPL, RAPGEFL1, EGFLAM, ADGRV1, C1orf115, CADM1, CHAD, SYT7, SCUBE1, CARMIL3, APOC1, CAT, ENTPD8, GAMT, TLE2, CYP2F1, DPYSL3, SLC16A2, ALOX5, TNXB, HEY1, MYOM3, HHIP, FAM174B, C16orf89, GNG8, HNRNPH3, KIAA1217, ITPRID1, LOC728392, PRSS53, RADIL, PLBD1, CIBAR2, TPCN1, CHADL, COL16A1, ZNF704, RPL22, DHRS3, COXFA4L2, FBLN1, BCAN, THRSP, MAMDC2, TMEM150C, ABHD17A, TMEM38A, DIXDC1, ZBTB4, ADAM28, EVA1B, PYROXD2, IDS, DYNLL2, CDH22, ST6GALNAC2, CENPV, P2RY1, ADD3, CD79A, EMCN, ACE2, TMIE, CSAD, LTBP3, LINGO1, SIX5, HSD17B8, RHEBL1, ATRAID, ZNF23, NIPA1, EML1, ABCA2, LYZL4, MATCAP1, HES2, DNAH5, COX4I2, TMEM44, MPST, MXRA8, BANK1, PDK1, SFRP2, SVIP, RALGAPA1, STXBP4, SEMA3C, TMTC1, FMO2, VAT1, TXNRD3, CFAP70, PTPN4, ANKRD50, CLSTN1, INVS, EFNB2, ALG14, MVB12B, SLC25A4, OSBPL6, CAV1, CDC25C, SH3RF3, PSTK, TINAG, TBC1D4, TRIL, MYO6, COQ8A, NCALD, CYBRD1, RMND5A, SLC24A3, LMTK1, VPREB3, TMEM184C, CHST8, ACOT7, KCNS3, LAMA2, KIAA0825, SLC16A11, PIR, RORA, ACSS1, ZFR2, ZNF251, SLC9A2, XPC, USHBP1, CAMK2N1, PLEKHA5, PTEN, CHCHD10, CAND1, ADI1, CDK19, SPINK4, ACVR2B, DDO, REM1, PRXL2C, RBM33, AHR, HSBP1L1, TRNP1, NOTCH4, MRPL34, SCN3B, SORT1, AAMDC, RDM1, KCNIP4, CEP70, PIK3R2, HDAC11, ALMS1, ATRN, SLC34A2, POLR2E, NR2F2, RBP7, SMARCA2, PLSCR4, GMCL1, LRRC26, SYN2, OAZ2, ADGRL1, ENDOV, SGPP2, NR3C2, HTATSF1, SMIM11, CCDC159, HSD17B4, DYNC2H1, NHLRC2, MAPT, UBE2N, PHACTR2, ENTREP1, PCCB, PABPC4L, ANG, EPDR1, KATNAL1, C6, TIE1, ITGA8, RGS9, OMD, MAP1LC3A, TMEM232, FOXF2, CBR1, DGKZ, PNMA1, STMN1, LCLAT1, TOX3, TSPAN17, MCCC2, VMAC, RAB44, OAT, SLCO4C1, NPR2, HID1, TMEM14A, POLR3G, COL4A6, NONO, TFRC, ABHD14B, FBXL20, HS2ST1, L3HYPDH, CA14, UBE2A, SGIP1, PKD1, PRRC2B, FMO1, OSBPL10, AKAP7, PTOV1, TRIM2, FCGRT, CAPRIN2, MISP3, SLC22A17, PTPN3, THRA, RAD50, AMZ1, TACR2, HSF4, MYH10, SOX18, ADRB3, EVI5, SRPK3, IRF4, FAM149A, NGEF, AASS, FCRLA, HDAC5, MATN4, SH3BGR, BDH2, SBSPON, HACL1, TPPP3, IL17RE, FAM162A, RAP1GAP, PCCA, RTN1, MYCT1, BPHL, CBX5, SLC7A10, DCAF8, KANK4, HYDIN, HMCN1, LDB2, MTX3, ATP2B2, CDC42BPG, NDST1, AARD, ATP2C1, REPS2, SLC4A5, SF1, OPRM1, MACF1, PPP1R14A, PRPS2, SPINT2, RGMA, PRELP, STARD9, PLEKHH2, LGALS12, LAMB2, AQP11, PDLIM3, CX3CR1, MXRA7, TMEM106B, PIEZO2, ZNF664, TECR, TEX15, TNFRSF19, WBP1, CD81, NPY1R, SLC45A4, ROBO1, ZMAT4, PTPRG, ACTC1, SMS, IFT46, SLC25A35, DMPK, C10orf53, PPFIBP2, MGAT3, HOXA5, PRKCZ, GCHFR, WWP1, GPIHBP1, FABP5, EFCC1, HYAL2, TACC1, TBXA2R, ADK, ITGA1, CLSTN2, ASPA, FXYD1, LRRC17, PRDM6, KLHL21, MAPRE2, TMEM163, C1orf56, MEIG1, CPE, ANTXR1, POR, AGAP1, MCEE, CPM, PALMD, EPB41L4B, SNTA1, GRB7, EPHX1, NFIC, SFTPD, MORN1, CRTAP, SEMA6A, C1QTNF3, PTCH1, PGM2L1, ANAPC13, SLC18B1, ELK3, NAP1L1, SLC25A10, TMCC3, ARHGEF15, PDGFA, MYO1B, FZD3, TCEANC2, BCL7A, KCNMB4, MYORG, BEX4, FUZ, HMGCS2, ZZZ3, SNX25, ZNF467, MYH14, GAP43, RGS2, PRR15, LRRN2, SNAP23, MAOB, IGDCC4, WIF1, SLX1A, MFAP4, UBE2E3, MFAP5, KRT23, GSTK1, ELOVL1, RTN2, SRPX2, DIRAS2, TCIM, NOTCH3, FAM178B, PHLPP1, TEAD2, GDF1, PLCB1, EFNA1, USP11, FHIT, SOX7, C1QTNF7, ARAP3, ZNF174, MBNL3, ID4, KCNQ1, VSNL1, MPC2, TSPYL4, PCP4L1, KCNH2, COXFA4, SCN5A, ASPM, FANCC, SPAG4, RPA1, GABRP, SLC44A3, ANGPTL6, VWF, RPS11, CFAP20, COL27A1, SPTBN1, MOGAT1, TMEM94, RAMP1, SLC38A5, SNX22, ALAS1, PCDH12, PPP1R9A, GLCCI1, HAUS1, SFTA2, PCSK4, SLC25A17, ADCY9, TMEM200A, ARVCF, PRICKLE1, ST6GALNAC6, BCAM, SLC13A4, SYNGR1, IGFBP6, CHST3, PLXDC2, MAF1, FGF1, RAD21, DDAH2, CAMKK1, LAMA3, WDR19, CAMK2A, TSLIG2, RFTN2, TSNAXIP1, TTC28, MACROD1, SMAD6, RASD2, MLC1, DDX46, ARRB1, OLFML2A, SMIM13, NUDT12, NR2F1, IGFLR1, PPP2CB, SLC25A36, HLA-DOB, ANTXR2, MMP15, ADAMTS10, NREP, FZD6, SFTPB, TGM4, MPV17, EID1, PTPDC1, OXLD1, LRP4, ITGAE, TPGS2, ATL1, NBEAL1, PLCB2, CA8, ART4, ANP32A, ESM1, CLIP3, KIAA1958, PINK1, PTGFR, TGFB3, ZC2HC1C, HIGD1B, MME, KRT222, LAMP3, FAM13C, ZNF106, PNKD, AK7, CNPY2, HR, GRHPR, PM20D1, EPHA1, HOXA7, WNT1, CAVIN2, HIC1, TMEM178A, OCIAD2, PREX2, GPR155, ALDH5A1, KLF12, IZUMO4, TMEM132D, FOXN3, GSTZ1, PITPNC1, PHF24, PDK2, ZNF503, SOAT1, CUL9, TBC1D16, HUNK, TMEM64, IL17D, PNLIPRP1, TTC3, DSP, BCL11A, ACKR4, TCAP, ARHGEF25, RAB6B, AZGP1, APBB1, FAIM2, RBP4, BSG, MRC2, SHISA2, WNT10B, KIF26B, MCC, MEGF6, CACNA2D1, BMF, ATP6V1C2, CCL21, SEMA3E, SNX12, PCBD1, ULK1, RTKN, ADARB1, FASN, TSPAN32, ARHGEF19, DBP, PLAGL1, MESP1, CIT, GPRIN3, PIK3R3, MXI1, TST, APLP2, MID2, IVD, CPN1, VEGFA, MIB2, CDKN2C, ZER1, CROCC, VPS51, CNR2, TFCP2L1, PLXNA3, NRBP2, MFAP3L, NEDD4, HCFC1R1, NUP210, MAGIX, HCN1, RAVER2, WDR6, SERINC5, AGMO, EMC9, PCYOX1, ELF5, ZC3HAV1L, PON1, ATP2A3, PCLO, EMB, APPL2, LBH, MTCL1, NT5DC2, TMX3, EXOSC7, DDC, POMGNT2, TSPAN7, UPK3A, PDE8B, APOE, CMTM8, DYNC1LI2, DPP6, PYGM, TMEM119, IL17RD, RAB3A, LPAR3, RPL27A, WHRN, IGFBP2
Column: mmc15.xlsx-DEGs-Conserved_DN_1385_genes

Genes (365): GGCX, TRIM4, ATP7B, RSL1D1, CUX1, BRAT1, STAT3, ELOVL5, NIN, GIPC1, RETSAT, PUM3, ATP2B1, PDZD11, UQCC4, LARP4B, PLOD3, DYNC1I2, ECSIT, MEPCE, LRCH3, ZNF746, C1orf50, ERP44, TTC27, RDX, PPIL3, ACOX1, CDS2, STRN3, NSF, LARP7, GATA6, ATP2B4, PCNT, CCP110, ZC3H7A, NOL10, COQ8B, USP54, EXOSC8, NENF, ATP13A3, YBX3, NCLN, DCAF7, CEP350, ZNF346, UBR4, TPM4, ACSL3, CHORDC1, PAM16, PEX14, MRPL43, EIF3M, SPART, MYO5B, SLC39A14, GLA, IQCC, LMAN2, FASTKD1, EMILIN3, RMND5A, MPHOSPH10, TNPO2, ARNT, SNAPIN, NGDN, CETN3, MYH9, ZNF318, GPX1, TNRC6C, CEP131, PPM1A, COPG1, FAM162A, MTARC1, PABPN1, PLGRKT, CLCC1, TES, RAB8A, LPGAT1, RRP9, SLU7, TBC1D24, SLC39A10, SELENOS, EIF3J, CSNK2A1, WDR89, EIF3F, HECTD1, BMS1, HYLS1, LETMD1, DNAJC1, MIB1, LRCH2, ALG11, PMPCB, PRKACA, MOV10, SUCLA2, CRTC3, ZNF598, EIF3L, SND1, YIPF3, PHLDB2, MRPS5, TUBGCP2, ATE1, FADS2, ZNRD2, HEATR6, BAG3, MTX1, CEP290, PITRM1, SIGMAR1, TLE3, EIF3K, MARK2, MARK3, TYSND1, EIF4E2, HS2ST1, PPP1R12B, SIRT5, EIF2B1, ATP2C1, TUBGCP3, SCCPDH, HDLBP, TOMM70, RADX, C10orf88, FANCI, UBE3C, ABCC1, ECPAS, SNIP1, ZYG11B, CCDC93, ERC1, MTIF2, FLVCR1, EIF3I, FKBP10, WDR26, CSNK2A2, PEX19, TMOD1, FANCD2, NINL, GCN1, NUP210, ZNF609, LRRFIP2, SLC6A15, MYO5A, IPO13, ERGIC1, EMC2, HSBP1, TM9SF2, PABPC1, MYO6, FUCA2, INTS7, RANBP9, COPG2, PRMT2IP, GOLGB1, CSNK2B, DDX10, ARF6, PCM1, G3BP2, CALR, DTWD2, GID8, SLC35F1, GOLGA2, ABCB7, PLAA, CEP135, FBN2, LIMCH1, RAE1, PROSER3, HEATR3, CCDC86, HERC2, NAT14, LAP3, LMO7, EIF3H, PICK1, ACAD9, TRMT1, FHL3, AKAP9, UQCC2, IARS2, MRPL11, CNNM2, GPAT4, LARP1, MRPS31, TM9SF1, EIF3B, CCHCR1, AMFR, ZMYM1, INTS6, CEBPZOS, ARMCX3, TMEM214, BRI3BP, BZW1, JAKMIP1, TOM1L2, MTOR, EIF3E, TRAPPC5, YPEL5, TTI1, LTN1, CHPT1, IMPDH2, UACA, PLEKHA5, PIBF1, P4HB, UQCC1, SLC39A6, AATF, CMSS1, CMTR1, PBXIP1, FLII, PSMC4, SELENOI, RFT1, MYO9A, HEATR1, CEP250, STUB1, GHDC, POLA1, MIPOL1, ZWINT, MYH14, TSLIG3A, RPL36, XPO4, POLDIP2, BAG5, PRIM1, KDELR1, RBM41, PIGG, FBXL12, CPSF3, PDE4DIP, EMC1, YIF1B, POFUT1, B3GAT3, MYO1E, BZW2, PRIM2, TOM1, NUP98, TPM1, GIGYF2, EIF3C, DHX37, MON2, MDN1, EIF3A, FHL2, CEP43, GOLGA3, UTP20, NUP214, FASTKD5, ABLIM1, AMBRA1, RAP1GDS1, SBNO1, TFG, BCS1L, PTGES2, STT3B, EXOSC3, CYB5R3, USP13, PLOD1, SCARB1, SLC1A3, SLC31A1, NUP54, ESS2, STK11IP, APPBP2, MARK1, MACO1, MTMR3, EIF3G, TK2, PCIF1, PABPC4, SRP72, PSEN1, POLA2, CAPN1, CDK5RAP2, SRP19, TOLLIP, IDE, EMC7, NEK9, PRKAR2A, TRAF7, FASTKD3, PMPCA, UGGT1, EIF3D, G3BP1, MYO18A, WLS, NEURL4, DYM, CHPF2, PDIA4, SURF6, DAD1, ERO1A, GORASP1, CCDC51, RIPK1, IPO8, INTS6L, MAEA, ATP1B1, TELO2, PIGX, POLD1, TLE1, COLGALT1, MAD2L1BP, QSOX2, PEX3, GSN, RANBP10, FUNDC2, EXOSC5, MYL6B, SLC19A2
Column: mmc15.xlsx-DEGs-SARS-CoV-1_PPI_366_genes

Genes (196): SLC7A5, SH3BP2, IL6, HERC6, ZCCHC2, DLL1, SLC6A14, SOD2, HELZ2, VCAM1, UBE2L6, NCOA7, DDIT3, RHOB, IFIH1, TDRD7, STX11, TNFRSF1B, SEMA4C, CSRNP1, GCH1, TLR3, NFKB2, ITGA5, DCLRE1C, RSAD2, HAVCR2, PARP12, ADAMTS9, ADAR, HAP1, GEM, XAF1, NFKBIA, SERPINE1, ANKRD1, SUSD6, PLK3, MAB21L3, BCL3, TRIM25, CH25H, ZNFX1, LGALS9, ARRDC2, CMTR1, PML, OAS3, TNFAIP3, CXCL10, PER1, MXD1, SPTLC2, IRF1, SLC25A25, GK, TAP1, ATP10A, JUNB, RHCG, SIK1, TRIM14, THEMIS2, OSMR, HBEGF, DUSP8, ATF4, PARP10, PLAC8, IL1A, EPHA2, PTAFR, IL10RA, ZFP36, MORC3, CCL2, C3, NAA25, ISG15, IRF7, RELB, SBNO2, SOCS3, MARCHF1, ST3GAL1, MAFK, IFI35, AREG, ANGPTL4, CD274, PLAUR, SP100, NFKBIE, NOCT, ZC3HAV1, SEMA7A, KLF6, STAT2, N4BP1, ZC3H12A, ISG20, INHBA, UBD, IFIT2, PLEKHA4, TRIM21, SLFN5, SAMHD1, PTPN14, MX1, SLC6A12, TNIP1, OASL, CYP1B1, IDO1, UBA7, TRAFD1, RGS16, PLAT, ATF3, GADD45B, CREB5, NOD2, ADAM8, DUSP2, MAFF, SLC15A3, PARP14, BATF2, CLDN4, NUAK2, CFB, DHX58, PTX3, EPSTI1, EGR1, PIM3, SHISA5, NLRC5, PIM1, ARRDC4, SLCO4A1, IL15RA, C1orf116, F3, TLR6, TAP2, USP18, CCL5, FAP, TRIM16, ZBP1, NFIL3, USP25, TNF, ABTB2, CLIP4, SGK1, THBS1, TAPBP, B4GALT5, IRF9, IKBKE, IRF5, IFI44L, TREX1, FOSL1, GNA13, CSF1, BST2, FOSB, CD69, LTBP1, RND3, SAMD9L, RASGEF1B, C2, SYNJ1, IL15, TNFRSF9, LHX2, XDH, RIGI, RTP4, FOS, CMPK2, PLA2G4C, NT5C3A, CCN2, MLKL, MAP3K8, TUFT1, RUNX1, MUC4, ADM, IL11
Column: mmc15.xlsx-DEGs-Unnamed_11

Genes (118): CTDSPL, IMPDH1, PRPS2, FN3K, CAV2, CAT, PTOV1, ALDH6A1, CDC42BPG, GALM, HLA-DMB, MORN2, SAMM50, CLEC11A, TSPAN12, PGM2L1, MME, UBE2E3, TPPP3, ACAA2, CPE, NT5DC2, PDK2, FAM149A, PGRMC1, CDKN2C, CENPV, LRRC20, DPYSL3, COXFA4, TMEM50B, NOP10, QDPR, CREBL2, HLF, TMEM14A, PHPT1, CHADL, FUZ, MPV17L, NREP, PCYOX1, AKR7A2, PAIP2, RCAN2, ADD3, OXCT1, GAMT, SMAD9, DSP, TPGS2, APOC1, MYH10, SNTA1, NARF, ALG14, SVIP, SPTSSA, RDM1, PLLP, ETV1, TLN2, OAT, IDH2, GSTT1, TIMP2, JUP, FZD2, IGFBP6, CHRDL1, GMCL1, RNASEH2C, MPST, GAS1, IVD, HR, MACROD1, ATRAID, MAGIX, NDRG2, RAMP1, ARRB1, MAOB, GNG11, MRPL34, C1orf115, PPP1R14A, RIDA, CRIP1, STMN1, SYNM, ANAPC11, CRYZ, OST4, CNPY2, KCNMB4, NTN4, SC5D, HADH, EML1, ABHD17A, GPC3, TGFB3, TMEM106C, MAPRE2, ARHGEF9, GPR137C, PCOLCE2, C12orf57, TWSG1, PCBD1, PIK3R2, H2AZ2, SIRT5, PCCB, SMO, MBNL3, EPHX1
Column: mmc15.xlsx-DEGs-Unnamed_16

Genes (135): BAG5, RPL36, RDX, RBM41, SCCPDH, IMPDH2, FASTKD5, LARP1, NOL10, EIF4E2, AATF, ARF6, PRKACA, ERP44, NEK9, GGCX, SELENOS, GOLGA3, ACSL3, NGDN, POLA2, RAE1, PRIM1, ATE1, PMPCA, HECTD1, LARP7, LMAN2, PRIM2, FKBP10, SIRT5, MIPOL1, MARK3, SIGMAR1, MEPCE, PPIL3, RAP1GDS1, SRP72, SBNO1, PABPC1, NUP210, HSBP1, TLE3, CYB5R3, SPART, COLGALT1, TLE1, POLA1, FBXL12, MOV10, PMPCB, NIN, ERGIC1, TUBGCP3, ZC3H7A, PLEKHA5, G3BP2, MPHOSPH10, ATP13A3, PABPC4, NUP214, LARP4B, TRMT1, ALG11, USP13, GORASP1, COQ8B, MARK2, EXOSC8, PRKAR2A, CEP250, TYSND1, HS2ST1, NUP54, ATP1B1, NUP98, SNIP1, EXOSC5, TOMM70, JAKMIP1, ZNF318, DCAF7, SLU7, RRP9, FBN2, AKAP9, MIB1, GOLGB1, CSNK2B, CRTC3, CEP135, BZW2, USP54, CLCC1, NAT14, BCS1L, TSLIG3A, GLA, QSOX2, GIGYF2, RAB8A, POFUT1, NINL, EXOSC3, G3BP1, PTGES2, HEATR3, RIPK1, ACAD9, PDE4DIP, ECSIT, CHPF2, MRPS5, CCDC86, TUBGCP2, CEP350, ABCC1, SRP19, CDK5RAP2, C1orf50, MDN1, IDE, CSNK2A2, PCNT, GPX1, GOLGA2, ERC1, SCARB1, FAM162A, ZYG11B, PITRM1, EMC1, PDZD11, MARK1, DDX10
Column: mmc15.xlsx-DEGs-Unnamed_21

Genes (1337): RBP1, ALDH3A1, CDK19, GREB1, FBXL16, HEY1, TTI1, ADCY9, PDK2, PTGES, LAP3, MBOAT2, RANBP10, SUCLA2, ZNFX1, PIGP, HK2, IL1R2, DIO2, DNASE2, C6, FCER2, CAV2, KCNAB1, ATP6V1C2, EIF3C, RNF43, P2RY14, NEURL2, ALDOC, MSH2, GPIHBP1, TRAPPC9, AATF, AZI2, SAP30, CSAD, APBB1, CD274, DLL1, HAT1, TNIP1, ALDH1A3, RNF19B, HKDC1, BMF, GNL3, BCL2L1, CTHRC1, TIMP2, ROR2, PAM16, MYH10, ZKSCAN4, MYL9, LMO7, RND1, TSHB, COX7A2L, TELO2, BIRC2, RAB44, PABPN1, IMPDH2, MT2A, OAZ2, SGCB, PARP11, AK7, TNFRSF12A, DSP, KLK1, PHACTR2, PLTP, MAPK3, P4HB, ARHGEF15, CBX7, HADH, CCL20, NADK2, CXCL13, CPSF3, PPM1L, ACSL3, FKBP5, CD79A, ADAM19, UBE2E3, RMDN3, AMHR2, LTBP1, EZH1, TPM4, MYD88, TFG, ANAPC11, EMC7, TLE2, MAP2K6, MCM10, PGF, C3AR1, APLP2, ITGA1, CDKN1A, PLCB2, ALDH1B1, FBP2, TRAPPC5, HSPA1A, SELP, STAT2, APLN, DCLRE1C, OAS3, CPB1, RAB3A, ACE2, PSMC4, PIPOX, MPST, GOLGB1, SNAP23, FLII, CEP290, REPS2, SMAD5, GNB4, HS2ST1, DUSP8, EIF4EBP2, PRKAR2A, PLAT, SMAD9, KDR, NMRAL1, SCCPDH, NHLRC2, TSPAN12, RNF31, VCAM1, SEMA3E, COXFA4, IL12RB1, XAF1, LAMB2, POLR3G, ACOT7, RUNX1, ARHGEF9, USP25, AREL1, GK, APOE, IFNB1, CCDC92, PPP1R12B, RHOB, PTPN2, JUP, HYAL2, PLAUR, C1QC, SLC7A8, EFNB2, DPP4, PEX19, ORM1, PCGF5, PLAC8, STMN1, SRPX2, GALM, IRF4, POLR2E, MACF1, UTRN, KIF26B, INMT, ELAVL2, IL10RA, UBE2N, SYN2, WDR26, HNMT, NUDT12, ADARB1, CAND1, PPFIBP2, MARK3, B2M, GIPC1, PTPRS, MAPRE2, FASN, RSL1D1, PGM2L1, UBE2L6, TIMELESS, CEP350, FSCN1, P2RY1, STEAP3, MLC1, DYNLRB2, NFIC, CD36, PLOD1, PRIM2, HMOX1, CAMK2A, GGCT, GNPAT, NAA25, CYP1A1, PYROXD2, CD81, EIF6, GOLIM4, UBE2A, RAMP1, SNTA1, IL10, AREG, FXYD1, MAFK, ADRB3, ECSIT, RAD50, NSF, SH3PXD2A, IDE, PFKM, NFKB2, S100A8, STK38L, LPGAT1, LYVE1, PDGFA, MAEA, COL16A1, OAT, MSR1, IRF9, DYNC2H1, ME1, LHX2, CLIP4, GNG13, EIF3K, ULK1, UBR4, DDC, DDX10, FPR1, PROSER3, MYL6B, CUX1, IDH2, EPHX1, COL3A1, PLK3, FUZ, EIF2AK2, TIFA, ESPN, DYNLL2, CALCR, ARHGAP8, GLRX, EMC9, PPP2R2B, GNA13, ATF4, RANBP9, PCCB, CEP135, MRPL34, TPGS2, THBD, MPC2, CSTB, FABP5, MICAL2, ALMS1, IFIT2, UTP20, ELOVL1, CHRDL1, LAMA3, FGFR4, FZD2, BDH2, PDK4, B3GNT4, AMBP, KLRK1, HOXA2, LGALS3, MRC2, FFAR4, HIF1A, PSMA5, TLR6, CRK, NFKBIE, CSF1, PGRMC1, IL15, SEMA6A, SCT, SH3GL2, CACNA1S, GULP1, ANTXR2, HDAC8, GATA6, ZMAT4, DYRK1B, HEBP2, FUCA2, PGM5, KCNQ1, RAP1GAP, KIFC2, FCGRT, CXCL10, FANCI, GFRA4, STRN3, MANF, CHI3L1, PPM1A, SGIP1, ENTPD5, COL27A1, ASS1, DDX46, G3BP1, TSC22D3, NFKBIA, MBTPS1, PCCA, MRPS18B, ZNF174, SLC11A1, NTN4, ANP32A, RNF114, RAE1, STAT3, COX4I2, OPRM1, SPTLC2, CDH4, VWF, MTARC1, TLR3, C12orf57, CCL21, PLA2G7, ANK3, PSME1, HPSE, NCALD, FST, MXD1, SNAI2, CSF3, NFIB, PHB1, PKD2, SGCE, PLIN2, SYNGR1, KCNE4, MRPS5, COX18, PSMB8, EEF2K, PTP4A3, PSTPIP1, EIF3L, SPPL2A, HAVCR2, CFLAR, TAPBP, CEP70, NUP54, PTGS2, GSN, SRP19, GNG8, ZNF346, RETSAT, CYCS, SESN3, AKR7A2, ALDH6A1, PTGFR, PINK1, ACOX1, AGO1, YPEL5, IRF5, GAS1, PPFIA3, TCEAL1, NLRC5, KANK4, PPP2R2C, POR, LTC4S, PIM1, LRP6, BSG, EPHB6, HEXIM2, EFNA1, SIK1, MMP15, DYNC1I2, IQCC, LARP4B, RPL27A, STUB1, SORD, TAP1, NME3, PTCH1, CEP131, ADK, CTF1, PSME2, COL14A1, COLGALT1, SLC25A23, RAB5B, AXL, AGO4, SLC7A5, SLC22A17, ZC3HAV1, DDO, NOP58, AP1M2, CHST3, LGALS9, SLC25A17, HACL1, CBX6, OSBPL6, RRP9, EPAS1, SELL, MPV17, ACAD9, GPR31, CBFA2T3, DPYSL3, MAF1, AHR, ROBO1, RNF130, FBXL7, C2, RIGI, GLS2, ARAP3, MYLK, TAP2, PER1, PLXNB1, TUBGCP3, PNO1, PIGQ, CAMK2D, RAB6B, WNT10B, NAA20, PTPRO, GPR84, MAN2A2, EXOSC3, IZUMO4, RAB32, TNFSF14, STAG2, CHMP4B, KRT23, NDST1, PTPRB, RGS9, NAMPT, TLE1, MGLL, HK3, MARK2, TAOK2, CTSB, CYP27A1, EPOR, FOS, KYNU, NKAIN4, MYO5A, VEGFB, CRTAP, HIP1, RGS3, GNG7, FZD6, ITGA8, NRG1, TACR2, TAPBPL, KCNS3, VWA1, GDA, TRIM14, TSC2, GOLGA2, CNNM3, CLIP3, TRIM69, RGMA, FASLG, DPYSL5, CR2, CAT, NME4, EPHA1, MACROD1, IL31RA, KIF26A, JUNB, TNFRSF1B, LGMN, HNRNPH3, EXOSC7, ATP1B1, ST3GAL1, PRKAA2, LRP2, TNRC6C, MAFF, HSPG2, TLE3, FBP1, SCN3B, ADAM8, MMP13, NOL10, ITGB5, SAMHD1, ITGAE, HHIP, NOC4L, IQSEC1, SH3D19, RORA, EIF3B, PEX3, PICK1, KLHL13, IFIH1, PYGO1, COPZ2, IRF1, CLDN10, TUBGCP2, CDC25C, TMEM67, CALR, CD69, WLS, WWP1, GNG11, CD14, KLHL25, MTIF2, MAFB, BCL3, PCBD1, ACAA2, IARS2, HMGCS2, DNAH8, MYO9A, FBXL12, SGK1, PIGG, SPI1, SRP72, HDLBP, IGF1, VAV1, IRF7, IL7R, LIPG, ASPM, MRPL11, CDK5RAP2, MLXIPL, FZD3, MYH14, ISG15, MYO18A, GZMB, POLA2, IVD, CHPT1, APLNR, AFTPH, IL13RA1, TRIM25, TFRC, INHBA, GPX1, FBN2, RPF2, PLEC, MYH9, NOTCH4, BCS1L, SLCO4C1, KLHL21, COLGALT2, SNAPIN, IKBKE, MFAP4, F3, SHISA5, SF1, RFT1, KCNH2, PEX6, FPR2, HBEGF, TOLLIP, SMOX, PTGES2, ACACA, HTR7, PTGIR, HCK, SMAD6, MEFV, RMDN2, FANCD2, ARHGEF17, MYRIP, SPTBN1, PIK3R2, GSTK1, NPNT, UBA7, BMP6, NRN1, PLXNA3, LGALS8, IGFBP2, CRYZ, MAP1LC3B, EIF3E, CAPN1, SERPINF1, NUP43, CASP3, SLC25A4, NUP35, FABP7, WNT1, CACNA2D1, RIPK3, CCL27, ALPL, IGFBP6, RSAD2, CXCL9, VLDLR, MGAT3, TBC1D24, C10orf88, QPCT, TGFBI, SYNJ1, TGFB3, CCL19, NEK9, RDX, PTPN6, HERC6, OMD, ZFP36, UBD, ADM, NR2F1, LMAN2, TCIRG1, GGCX, NUP214, SYNE2, FCGR1A, SCN7A, MCC, BTBD6, USP18, ADAMTSL5, MMP19, SBSPON, PDIA4, LCLAT1, PDCD1, NPW, HOXA7, TSPAN7, HLA-DOB, PSAT1, GFRA2, FOSL2, MYH7, PLOD2, GFPT2, ARHGEF38, TLR2, PRR5L, DIO3, ADAR, EXOSC8, TYSND1, EPHA2, STK11IP, KCNN2, TST, DUSP2, PPP2CB, IL17RD, AKAP7, RTN1, IFT46, LARP7, VIPR1, GRB7, FXYD2, LOX, QSOX1, OXCT1, GUK1, LRG1, LTBP3, ZBP1, NDP, EIF3F, EXOSC5, USP13, CCP110, SAT2, PTX3, RGS11, CYP1B1, SIRT5, THBS1, NINL, EIF3I, CLDN8, IFNG, MTHFR, IL20RB, NICN1, PRKACA, TRUB1, LTN1, SAMM50, RHOU, IL2RB, ALDH4A1, RNF135, CREB5, UPK3A, NEDD4, CYP7B1, ANTXR1, SGPP2, CYP2F1, PABPC4, APOC2, PDK1, EIF2B1, FMNL2, CIT, MAOB, OGT, ELOVL5, CXCL12, MMP8, SORL1, ARRB1, UBE3C, NLRP1, CDKN2C, NGDN, ARNT, ADAMTS4, FZD7, ERP44, ISG20, AK3, MUC20, TLR7, MTSS1, APH1B, RNASE2, SOCS3, TBXA2R, SSR1, APOC1, MRPS31, PLAA, STT3B, SC5D, MVB12B, RAPSN, EIF4E2, CYB5R3, HIF3A, CD19, SMO, TK2, DEPTOR, DUSP3, LRAT, OASL, CMPK2, GLA, MYC, NONO, CEP250, MOV10, CCL2, NT5C3A, USP11, CD72, ANAPC13, ACSS1, ITGA5, HDAC5, ALG11, MMGT1, MEF2C, EGLN1, TNF, PARP9, GORASP1, NRCAM, ASAP3, C3, CLDN2, TRIM29, EMC1, HERC2, MANBA, POFUT1, SND1, VIPR2, AMPD3, LPCAT1, C5, LAG3, TNFAIP3, ALOX5AP, KLHL9, MTHFD2, PLCB1, THRSP, G3BP2, RELB, RPL31, GZMA, ERC1, PCSK6, CNGB1, NOD2, NUP98, PSMB10, HEATR1, PPP1R14A, IL1A, DAXX, TLN2, BAG5, CYP26B1, F10, IDS, BTBD3, LY6G6D, CNNM2, C1QB, FBXL5, VEGFA, TLR1, FAM20A, TTC27, HSD17B4, GPRASP2, TNFAIP6, RPL22, MTX1, MTCL1, IL1RN, PTPRF, CDS2, COL4A6, KCNMB4, RHOC, HCRTR1, ACTC1, PTPRU, CHST7, CD86, CMC2, ABCA1, VCAN, CALCRL, HAUS1, FCER1G, SURF6, DCAF7, EIF3A, MYO5B, ATF3, TPM1, FBLN5, LONRF1, SELE, GCH1, BCKDHA, B4GALT5, MRPL43, CD40, ARAF, SEMA4D, LGI3, CYB5A, ARHGEF25, PIK3R3, PLD4, LY86, CFB, ATP2A3, NOP10, STAT1, APPBP2, RPA1, PSEN1, SFRP2, WIF1, GRN, FHL2, ANKRD1, SEMA4F, INPP1, BAK1, CHST2, RIN1, RAB8A, HNRNPC, EIF3G, IGF1R, NPY1R, PRKCZ, UQCC1, CNR2, CH25H, CD2, P2RY13, CEP97, IL6, USHBP1, BST2, ASB13, SPHK1, INPP5A, CPD, RBP4, EIF2S2, ENTPD8, TNFSF13B, AFP, ANGPTL4, NENF, RIPK1, XDH, LAMA2, BAG3, ALDH2, SOD2, PAIP2, TMEM132A, PTPN3, SORT1, DMD, GADD45B, RAD21, FBXL20, ADA, MOGAT1, PCM1, BCL7A, PRELP, NOXA1, VAPB, IFI35, GHDC, ESR2, RTN4RL1, GID8, PPM1B, PREX2, MMP14, DHX37, TRIL, PTAFR, POLD1, TM7SF2, IMPDH1, FAM13A, PCNT, IL15RA, ACAP1, ADAMTS7, DNAH6, CLEC4E, AKAP9, RPL36, SCAMP1, PDE2A, EDNRB, FOSL1, PABPC1, TEX15, EVC, CTTNBP2, STX11, PARP14, EDIL3, DHTKD1, LPXN, NMI, RTN2, DPYSL2, NUP210, ENC1, ALOX5, DAD1, ABCB7, RMND5A, SDC3, CXCL16, PRRC2B, ADAM23, PDE4DIP, LCN2, HOXA5, MYO6, FGF1, MCCC2, GADD45G, B3GAT3, NEO1, HLA-DMB, MPHOSPH10, POLA1, PNP, UPK2, TBC1D4, PNPT1, CHCHD10, GRP, CTRL, ZER1, PCOLCE2, CSNK2A2, RIPPLY3, OST4, IL1B, ITPR1, NDUFB11, CRLF1, DHRS3, PMPCB, TGM1, SP100, BASP1, TRAF7, EIF3J, NUS1, COPG2, PKD1, MAPT, C1S, INTS7, MXRA8, BID, CCRL2, APOH, VKORC1, CD47, PSMB9, TRMT1, UBE2D3, KIT, SERPINE1, TCAP, IRS1, ASPA, F13A1, SFTPD, SFN, CYTH4, MTOR, HDAC11, IFI44L, MAD2L2, EYA1, CEP43, SMC1B, BZW1, PDSS1, CBR1, ADAMTS10, HLA-DOA, ACVR2B, GPSM1, SYN3, SMS, PPID, SFRP1, EIF3H, FOSB, TUBB6, CCL5, SCN5A, PNLIPRP1, ETV5, OGN, CX3CR1, RAP2A, CAV1, TMOD1, PMPCA, ZNF593, RECK, PPIL3, TRMT61A, DAPP1, EGR2, TGM2, ZNRF3, MME, FKBP1B, CSNK2B, ALAS1, NUMA1, DYNC1LI2, MAPK8IP3, GPC3, HECTD1, UBE2L3, CALCA, EIF3M, SLC7A10, MAP3K6, CLEC4D, TOM1, TUBA8, CAB39L, GCHFR, TECR, BCAN, MLKL, BZW2, LPAR3, CTSK, COX6B2, TRIM21, MIB2, BDKRB1, WDR19, IPO8, HSD17B8, TRIM6, NOTUM, MAOA, DCK, TNXB, KRT8, DCP2, MGAT4A, ARHGAP21, CLEC3B, NR3C2, TRIM2, SPTSSA, GPR65, EMC2, IFT80, SLC25A25, SSPN, CNTN1, PON1, NOTCH3, PML, MID1IP1, KDELR1, CHL1, ZWINT, CPM, MCEE, ASB4, CMSS1, XPC, RPS11, NCF4, FECH, OSMR, VPS51, MDN1, NHERF2, ARG2, BST1, SCARB1, PRIM1, PTEN, TIMP1, SOCS1, UCK2, CXCR2, CTPS1, MEPCE, PEX14, PARP12, ACKR4, BMS1, BMX, DCXR, TDRD7, SEMA3C, MFAP5, INTS6, SLPI, RAB20, TACC1, QDPR, TRIM4, CSNK2A1, PDE8B, EIF3D, PLOD3, CPE, DDIT3, ARF6, HNRNPUL1, MIB1, ST6GALNAC2, ADAMTS9, AKTIP, LGALS3BP, AMBRA1, SAT1, STRBP, GIGYF2, SMPD3, CLDN4, TRIB1, SNX22, MAP1LC3A, FABP1, UPP1, CREM, SERTAD4, FADS2, DHX58, SFTPB, NEU2, FBLN1, LRRC4B, EGR1, ADRB1, NFIA, RIOK3, SEMA7A, VAT1, NGEF, GLI1, CCKAR, PYGM, LEPR, FGFR2, GPNMB, LIFR, PLA2G1B, NNT, FANCC, CEBPD, SMARCA2, IDO1, CHD3, TNIP3, RTKN, MPND, ARHGEF19, XPO4, SLU7, HELZ2, CDC25B, CPN1, PRICKLE1, ART4, MKS1, RBM41, MX1, ADH1C, SVIP, BNIP3L, COPG1, DNAH5, IDUA, SH3BP2, MUC4, BATF, CHPF2, DDX21, GPC6, NDRG2, UQCC2
Column: mmc15.xlsx-Modules-Unnamed_1

Paper: PMC8020120 (part 7 of 7)
